Gene lists read by software from the paper's tables and supplementary files (Rummagene). Names were converted to human gene symbols, whatever the organism studied; row order is not kept.

Genes (8): C12orf57, C2, C3, C4A, C5, C6, C7, C9
Column: media-2.xlsx-Description-Unnamed_1

Paper: PMC10592865
